Paper: PMC7307829 (part 2 of 2)
Source: Rummagene, which extracts columns of genes from supplementary tables. Genes are given as human symbols even where the study used another organism, and not in the table's order.

Column: Supplementary_Data2.xlsx-527_1_5_FC-Gene_Symbol
Caption: the -kMAD score of each cell line was calculated and sorted using scatter plots (**Fig. S1**)
Genes (476): ABTB1, ACADVL, ACKR3, ACLY, ACOT13, ACTA2, ACVR1, ACYP1, AGAP3, AIM2, AKAP7, AKIRIN1, AKR1C3, ALDOA, ALDOC, ALPK2, ALYREF, AMD1, AMMECR1, ANGPTL4, ANKRD54, ANLN, ANXA2, AP1S1, APCDD1L, APP, ARF4, ARHGAP21, ARMCX3, ARPC1B, ASF1B, ASPM, ATG4B, ATP1A1, ATP1B3, ATP2C1, AURKA, AURKB, BIRC5, BMI1, BORA, BRWD1, BUB1, BUB3, C1R, C3, CA12, CAPN1, CAPNS1, CAPRIN1, CARS1, CAV1, CBLL1, CCDC106, CCDC34, CCNA2, CCNB1, CCNB2, CCNC, CCND1, CCNF, CCNY, CCP110, CCS, CCT6A, CCT7, CD151, CD68, CD82, CDC20, CDC42EP2, CDC45, CDCA3, CDCA5, CDCA8, CDKN3, CEBPD, CEMIP2, CENPA, CENPE, CENPF, CENPK, CENPW, CEP152, CEP55, CES2, CHAF1B, CHERP, CHMP5, CHST3, CIAO2A, CIP2A, CKAP2L, CKS1B, CKS2, CLIP3, CLNS1A, CNN2, COIL, COL5A1, COL6A2, COMT, COPE, CPA4, CPEB1, CRTAP, CSF3, CTDSP2, CTDSPL, CTSL, CYBRD1, CYRIB, DARS2, DCAF7, DDIT4, DDX47, DEK, DEPDC1, DEPDC1B, DHX30, DHX9, DLGAP5, DPP9, DR1, DSCC1, DSN1, DTL, DUSP18, DUSP3, E2F2, EARS2, ECD, ECT2, EEF1A1, EGR1, EIF2S2, EIF3CL, EIF4G2, ENSA, ERGIC1, ERGIC2, ERGIC3, ERP29, ETFB, EXO1, EZH2, EZR, FAM111A, FANCD2, FANCI, FAP, FBXO32, FBXO5, FEN1, FOXK1, FOXM1, FTH1, G3BP2, GALNT10, GAR1, GAS2L3, GATB, GBF1, GBP2, GFPT2, GINS2, GINS3, GLI2, GLS, GMNN, GNA11, GPR180, GPR3, GRB2, GTSE1, H2AX, H4C3, HAT1, HERPUD1, HJURP, HM13, HMGB2, HMMR, HMOX1, HNRNPK, HNRNPUL1, HPCAL1, HSPE1, IDH1, IGFBP1, IL11, INF2, IP6K2, IQCK, ISG20L2, ISOC1, ISY1, ITGB1, ITPK1, JAK1, KAT2B, KAT6A, KATNB1, KIF11, KIF14, KIF18A, KIF20A, KIF20B, KIF23, KIF24, KIF2C, KIF3B, KIF4A, KIFC1, KLHL5, KPNA6, KRT80, LAMA5, LASP1, LEF1, LFNG, LIMK1, LMNB2, LRR1, LSM12, LYAR, MACROH2A1, MAD2L1BP, MAEA, MAGED2, MAGED4B, MAP1B, MAP3K20, MAPKAP1, MCM10, MCM2, MCM3, MCM5, MCM6, MCM7, MEF2D, MELK, METTL9, MFAP4, MFF, MFHAS1, MGLL, MICAL2, MIEF1, MIS18BP1, MND1, MNS1, MORF4L2, MPRIP, MRPL38, MRPS18A, MRPS35, MTCL2, MTMR4, MXD4, MXRA7, MYOF, NAA50, NAMPT, NCAPD2, NCAPG, NCKAP1, NCOA6, NDC80, NDE1, NDRG1, NDRG3, NDST1, NDUFA10, NEIL3, NEK2, NEMP1, NET1, NETO2, NGRN, NHLRC3, NIBAN2, NNMT, NR2C2AP, NUDC, NUDT1, NUF2, NUP43, NUSAP1, ODAPH, OIP5, OSGIN1, OSMR, OSR1, P2RX6, P4HA2, PABIR2, PARPBP, PBK, PCLAF, PCNA, PDIA6, PGAM1, PGD, PGM1, PHLDB1, PHYH, PIMREG, PKM, PKP4, PLAGL2, PLD3, PLEKHB2, PLIN3, PLK1, PLK4, PLOD2, PLSCR3, PMP22, PNRC2, POLA2, POLD1, POLR2A, PRC1, PRDX2, PRKAR1A, PRPF38A, PSMC4, PSRC1, PTGFRN, PTMA, PTRH2, PXN, RAC2, RACGAP1, RAD21, RAD51AP1, RAD54L, RAE1, RALB, RASSF1, RBBP4, RBM4, RECQL, REPIN1, RETSAT, RFC3, RFC4, RFC5, RFXANK, RGS3, RHBDF1, RIMKLB, RIOK3, RO60, RPL13, RPL8, RPLP0, RRAD, RRAS, S100A3, SACK1D, SAMD4B, SAPCD2, SDF4, SEC61B, SGO1, SGO2, SGTA, SH3GL1, SH3PXD2A, SKP2, SLC16A3, SLC25A26, SLC25A3, SLC2A1, SLC33A2, SLC39A8, SLC3A2, SLC43A3, SMC4, SMG7, SMOC1, SNAI2, SNRPN, SNTB2, SNX5, SOD2, SPC25, SPG21, SPHK1, SPP1, SPTBN1, SRPK2, STAU1, STC1, STIL, STMN1, STX1A, STX8, SYNDIG1, SYTL2, TACC3, TAF13, TBC1D2, TBX2, TCP1, TCTN3, TENT5A, TEX30, TFRC, TGFA, THBS2, THOC3, TIMP3, TK1, TLK1, TLN1, TM9SF4, TMED5, TMEM154, TMEM184C, TMEM64, TMEM97, TMTC1, TNFRSF10B, TNRC6A, TOP2A, TP53BP1, TPM3, TPX2, TRIM5, TRIM8, TRIP13, TRMT61A, TROAP, TSC22D1, TSNAX, TSPAN10, TSPAN3, TSPAN31, TTK, TUBB, TUBB6, TXNDC5, TXNRD1, TYMS, UAP1, UBAP2L, UBE2C, UBE2E1, UBE2L6, UBE2T, UBR7, UFM1, UHRF1, UROS, VRK3, WASF2, WBP11, WDR1, WDR45, WDR45B, WDR82, WFDC3, WLS, WNT7B, XPO1, YME1L1, ZDHHC9, ZFP36, ZMIZ1, ZNF428, ZP1, ZWILCH, ZWINT

Column: Supplementary_Data2.xlsx-1_3FC-Gene_Symbol
Caption: the -kMAD score of each cell line was calculated and sorted using scatter plots (**Fig. S1**)
Genes (1317): ABCC3, ABCF2, ABL1, ABTB1, ABTB3, ACADVL, ACD, ACKR3, ACLY, ACO2, ACOT13, ACOT2, ACP1, ACTA2, ACTB, ACTR1A, ACVR1, ACYP1, ADAMTS1, ADCY3, ADD3, ADGRF4, ADGRG1, ADK, AFF1, AGAP3, AGFG1, AHCTF1, AHNAK, AIM2, AKAP11, AKAP7, AKIRIN1, AKR1B1, AKR1C3, AKT1, ALDOA, ALDOC, ALG3, ALPK2, ALYREF, AMD1, AMMECR1, ANAPC7, ANGPTL4, ANKFY1, ANKRD33, ANKRD37, ANKRD54, ANLN, ANP32B, ANXA2, AOX1, AP1G1, AP1S1, APBB3, APCDD1L, APEX1, APH1B, APP, ARF4, ARHGAP11A, ARHGAP19, ARHGAP21, ARHGDIA, ARHGEF3, ARID5B, ARL2, ARL2BP, ARL6IP1, ARL6IP5, ARMC1, ARMCX3, ARNT2, ARPC1B, ARPC4, ARPP19, ARRDC3, ARV1, ASAP1, ASCC3, ASF1B, ASPH, ASPM, ASXL2, ATAD1, ATAD3A, ATF6, ATG16L1, ATG4B, ATN1, ATP1A1, ATP1B3, ATP2A2, ATP2C1, ATP5IF1, ATP6V0A1, ATP6V1F, ATRIP, AUNIP, AURKA, AURKB, AZIN1, B3GAT1, B4GALT7, BABAM2, BARD1, BCKDHA, BCKDK, BCL2L12, BEX1, BFAR, BID, BIRC2, BIRC3, BIRC5, BLM, BLOC1S4, BMERB1, BMI1, BNIP3, BOK, BORA, BRCA1, BRI3, BRMS1, BRSK1, BRWD1, BTBD1, BTG3, BUB1, BUB1B, BUB3, C12orf76, C18orf54, C1QTNF1, C1R, C1orf52, C1orf54, C2CD2, C3, C5orf34, CA12, CAD, CAMSAP2, CANT1, CAPN1, CAPNS1, CAPRIN1, CARS1, CAV1, CBFB, CBLL1, CCDC106, CCDC14, CCDC32, CCDC34, CCDC74B, CCDC77, CCDC85B, CCDC9B, CCL2, CCL3, CCNA2, CCNB1, CCNB2, CCNC, CCND1, CCNF, CCNH, CCNY, CCP110, CCS, CCT6A, CCT7, CD151, CD164, CD68, CD82, CDC16, CDC20, CDC25C, CDC37, CDC42, CDC42BPB, CDC42EP2, CDC45, CDC5L, CDC7, CDCA3, CDCA5, CDCA7, CDCA8, CDK2, CDK5RAP2, CDKN2D, CDKN3, CDT1, CEBPD, CEBPG, CEMIP2, CENPA, CENPE, CENPF, CENPK, CENPM, CENPN, CENPQ, CENPU, CENPW, CEP152, CEP41, CEP44, CEP55, CEP78, CERS6, CES2, CHAF1B, CHD1, CHERP, CHI3L1, CHI3L2, CHMP1A, CHMP2A, CHMP5, CHRNA9, CHST3, CIAO2A, CIP2A, CKAP2, CKAP2L, CKAP5, CKS1B, CKS2, CLDN12, CLIC4, CLIP3, CLIP4, CLK1, CLNS1A, CNIH1, CNN2, CNOT6, CNPPD1, CNRIP1, CNST, CNTNAP1, COBLL1, COIL, COL16A1, COL1A2, COL5A1, COL6A2, COL8A1, COMT, COPE, CPA4, CPEB1, CPEB4, CRELD1, CRK, CRTAP, CSE1L, CSF2, CSF3, CSNK1A1, CSNK1E, CTBP1, CTDNEP1, CTDSP2, CTDSPL, CTNNAL1, CTNNB1, CTPS2, CTSA, CTSK, CTSL, CTTN, CTXN1, CUEDC1, CUL4A, CUL4B, CYB561D1, CYB5R3, CYBA, CYBRD1, CYC1, CYRIB, DARS2, DBN1, DCAF10, DCAF6, DCAF7, DCBLD1, DCK, DCTN1, DDIAS, DDIT4, DDIT4L, DDX39A, DDX47, DDX51, DEK, DENND2B, DENND6A, DEPDC1, DEPDC1B, DEPP1, DESI1, DHCR24, DHX30, DHX40, DHX9, DIABLO, DLGAP5, DNAJC12, DNAJC14, DNMT1, DONSON, DPP7, DPP9, DPYSL4, DR1, DSCC1, DSN1, DTL, DUSP12, DUSP18, DUSP3, DVL3, DYNC1I2, DYNLRB1, E2F2, EARS2, ECD, ECI2, ECT2, EEF1A1, EEF1G, EEIG2, EFEMP2, EGR1, EIF2AK2, EIF2S2, EIF3CL, EIF4G2, ELAPOR1, ELOVL5, EML3, EMP3, ENC1, ENSA, ENTPD3, EOLA2, EPN1, EPOR, ERC1, ERCC1, ERGIC1, ERGIC2, ERGIC3, ERI1, ERP29, ESRRA, ETFB, ETS1, ETV4, EVI5L, EWSR1, EXO1, EXOC1, EXOSC10, EXOSC8, EYA4, EZH2, EZR, FAAP100, FAM111A, FAM120AOS, FAM162A, FANCD2, FANCI, FAP, FASTK, FASTKD4, FAT1, FBRS, FBXL18, FBXO32, FBXO5, FBXO7, FBXO9, FBXW11, FEN1, FGD1, FGF2, FHL2, FIRRM, FLOT2, FLRT2, FN1, FNTA, FOXK1, FOXM1, FPR1, FTH1, FUT8, FXR1, FXR2, FYN, G0S2, G3BP2, G6PD, GABARAP, GABARAPL1, GALK1, GALNT10, GALNT9, GAR1, GAS2L3, GATB, GATD3, GBA1, GBE1, GBF1, GBP2, GDF15, GFPT2, GGH, GINS2, GINS3, GIT1, GLG1, GLI2, GLIPR1, GLIPR2, GLMP, GLOD4, GLS, GM2A, GMNN, GNA11, GNA13, GNAQ, GNL3L, GOLM1, GOLT1B, GPHRA, GPR180, GPR3, GPSM2, GRAMD1A, GRB2, GRN, GRPEL1, GSDMD, GSTM1, GTF3A, GTF3C5, GTSE1, GYPC, H1-0, H1-10, H2AC18, H2AX, H2BC12, H2BC5, H4C3, HACD2, HACL2, HAPSTR1, HAT1, HAX1, HBP1, HCFC1R1, HEATR3, HECTD3, HERPUD1, HIF1A, HILPDA, HIP1, HJURP, HK1, HK2, HKDC1, HLA-DRA, HM13, HMBS, HMGB2, HMGN2, HMMR, HMOX1, HNRNPA1, HNRNPA3, HNRNPH2, HNRNPH3, HNRNPK, HNRNPUL1, HOMER2, HPCAL1, HPS3, HSDL2, HSPB3, HSPD1, HSPE1, ICMT, IDH1, IFI6, IFNGR2, IFRD1, IGFBP1, IGFBP6, IKBIP, IL10RB, IL11, IL6ST, ILF2, ILF3, IMMT, INCENP, INF2, INPP5E, INTS3, IP6K2, IPO5, IPO7, IPPK, IQCK, IRF1, ISG20L2, ISOC1, ISY1, ITGA2, ITGAV, ITGB1, ITGB3, ITGB3BP, ITPK1, ITPR3, JAK1, KANK3, KANSL1, KAT2B, KAT6A, KATNB1, KCNS3, KCTD10, KHDRBS1, KHDRBS3, KIAA0319L, KIAA1217, KIF11, KIF14, KIF18A, KIF20A, KIF20B, KIF22, KIF23, KIF24, KIF2C, KIF3B, KIF4A, KIF5C, KIFC1, KLF10, KLHL3, KLHL5, KMT2E, KNTC1, KPNA2, KPNA6, KRT34, KRT80, KTI12, KYNU, LAMA4, LAMA5, LARP4B, LASP1, LCLAT1, LCMT1, LCOR, LDHA, LEF1, LFNG, LGALS3, LGR4, LIMA1, LIMK1, LIMS1, LIPA, LITAF, LMAN1, LMNB2, LOX, LOXL3, LRR1, LRRC20, LRRC8E, LRRCC1, LSM12, LTAP1, LUM, LYAR, LYN, LYPLA1, LYSET, LZTFL1, MACROH2A1, MAD2L1BP, MAEA, MAFB, MAGED2, MAGED4B, MAK16, MAN1B1, MAP1B, MAP1LC3A, MAP1S, MAP2K3, MAP3K20, MAP3K7, MAP4K2, MAP7D1, MAPK3, MAPKAP1, MASTL, MAT2B, MATR3, MBD3, MBTPS1, MC1R, MCM10, MCM2, MCM3, MCM4, MCM5, MCM6, MCM7, MCRS1, MED15, MED22, MED30, MED8, MEF2D, MELK, METTL13, METTL9, MEX3D, MFAP4, MFF, MFHAS1, MGLL, MGST1, MICAL2, MIEF1, MIMS1, MIS18A, MIS18BP1, MKI67, MKNK2, MMGT1, MND1, MNS1, MOCS2, MORF4L2, MPDU1, MPRIP, MRPL38, MRPL43, MRPL45, MRPS12, MRPS18A, MRPS2, MRPS33, MRPS35, MSC, MSMO1, MSRB2, MT1F, MT1H, MT1X, MTA1, MTCL2, MTF1, MTHFD2L, MTMR4, MTREX, MTSS1, MTX1, MVB12A, MXD3, MXD4, MXRA7, MYBL1, MYC, MYL9, MYO18A, MYO1C, MYOF, MZT1, NAA50, NAB1, NABP2, NAMPT, NAV2, NBR1, NCAPD2, NCAPD3, NCAPG, NCAPH2, NCKAP1, NCOA6, NCS1, NDC1, NDC80, NDE1, NDN, NDRG1, NDRG3, NDST1, NDUFA10, NEIL3, NEK2, NELFB, NEMP1, NET1, NETO2, NFATC2IP, NFIB, NFYC, NGRN, NHLRC3, NIBAN2, NICN1, NIPA1, NKIRAS1, NMU, NNMT, NOA1, NOMO3, NPHP3, NR2C2AP, NSF, NT5C, NTNG1, NUCB1, NUCKS1, NUCLEOLIN, NUDC, NUDT1, NUDT9, NUF2, NUP107, NUP155, NUP188, NUP205, NUP35, NUP43, NUP54, NUP85, NUP88, NUP93, NUSAP1, ODAPH, OGFOD1, OIP5, ORC3, OSBPL9, OSGIN1, OSMR, OSR1, OSTC, P2RX6, P4HA2, PAAF1, PABIR2, PAFAH2, PAK2, PAMR1, PAQR3, PARL, PARP10, PARP2, PARP3, PARPBP, PBK, PBX3, PCBP2, PCED1B, PCLAF, PCNA, PCNT, PCOLCE2, PDCD6IP, PDIA6, PDLIM7, PDPN, PDSS1, PFKFB3, PFKFB4, PGAM1, PGD, PGM1, PHC2, PHF19, PHF2, PHF5A, PHIP, PHLDA1, PHLDB1, PHYH, PICALM, PIF1, PIGQ, PIK3C2A, PIK3R2, PIMREG, PINK1, PIP4K2B, PITPNA, PITPNM1, PKM, PKMYT1, PKP4, PLAGL2, PLAUR, PLCXD1, PLD3, PLEKHA3, PLEKHB2, PLIN3, PLK1, PLK4, PLOD2, PLPP3, PLSCR3, PLTP, PMP22, PNN, PNPO, PNRC2, POC1A, POFUT1, POFUT2, POFUT4, POGLUT1, POLA1, POLA2, POLD1, POLE, POLQ, POLR2A, POLR2C, POLR2D, POLR3E, POLR3K, POMT2, POP7, POTEF, PPFIA4, PPIA, PPIE, PPIH, PPM1F, PPP1CB, PPP1R12C, PPP1R3C, PPP6R1, PRC1, PRDX2, PRICKLE2, PRIM1, PRKAR1A, PRKAR2A, PRKCD, PRMT5, PRNP, PROSER1, PRPF38A, PRPF6, PRR11, PRR14, PRRX1, PSAP, PSMB8, PSMC4, PSMD10, PSMD7, PSRC1, PTGES3, PTGFRN, PTGR1, PTMA, PTPDC1, PTPRN, PTPRN2, PTRH2, PTTG1, PTTG1IP, PVR, PWWP2B, PXN, R3HDM1, RAB13, RAB27A, RAB28, RAB5C, RABGGTB, RAC2, RACGAP1, RAD21, RAD23A, RAD51AP1, RAD54L, RAE1, RAF1, RALB, RALY, RANBP1, RAP1GDS1, RAPGEF6, RAPH1, RARA, RASSF1, RBBP4, RBBP8, RBM26, RBM3, RBM4, RBMS1, RBPJ, RCAN1, RECQL, RECQL4, REPIN1, RERE, RETSAT, REX1BD, RFC3, RFC4, RFC5, RFXANK, RGS17, RGS20, RGS3, RHBDF1, RHNO1, RHOT1, RIMKLB, RIMS3, RIOK3, RMI1, RMI2, RNASEH2A, RNASEL, RNF138, RNF167, RNF26, RNFT2, RNGTT, RNPS1, RO60, ROCK2, RPL13, RPL14, RPL39L, RPL6, RPL8, RPL9, RPLP0, RPRD2, RPS2, RPS6KA3, RPS6KA5, RPS6KB2, RRAD, RRAS, RRM1, RTKN, RTL8B, RTL8C, RUMY4, RUSC2, RUSF1, RXRB, S100A3, S1PR3, SAC3D1, SACK1D, SACS, SAMD4B, SAPCD2, SASS6, SCAND1, SCARA3, SCD, SDF4, SEC24D, SEC61B, SENP5, SERINC1, SERPINB7, SERPINE2, SERTAD3, SETD1A, SEZ6L2, SF3B1, SFXN1, SGO1, SGO2, SGTA, SH2B3, SH3GL1, SH3PXD2A, SHFL, SHLD2, SIDT2, SIGMAR1, SIL1, SIX5, SKA1, SKP2, SLBP, SLC16A3, SLC25A20, SLC25A26, SLC25A3, SLC27A3, SLC29A1, SLC2A1, SLC2A3, SLC2A6, SLC30A1, SLC33A2, SLC35F6, SLC36A1, SLC38A1, SLC39A3, SLC39A6, SLC39A8, SLC3A2, SLC43A3, SLC44A1, SLC71A2, SLC7A11, SLF2, SLFN11, SLITRK5, SMAD3, SMAD7, SMAGP, SMARCC2, SMC2, SMC4, SMG7, SMIM14, SMOC1, SNAI2, SNAP23, SNAP25, SNAP47, SNF8, SNRNP35, SNRNP40, SNRNP70, SNRPA1, SNRPN, SNTB1, SNTB2, SNX12, SNX22, SNX5, SOD2, SP3, SPACA6, SPAG4, SPAG9, SPC24, SPC25, SPDL1, SPG21, SPHK1, SPNS1, SPP1, SPRYD3, SPSB3, SPTBN1, SRF, SRGN, SRPK2, SRPX2, SRRM2, SRSF1, SSR2, ST3GAL2, ST8SIA5, STAG2, STAT2, STAT3, STAU1, STC1, STIL, STMN1, STOM, STRADA, STRBP, STX1A, STX8, STXBP1, SUGP2, SUMF2, SURF4, SUZ12, SV2A, SVEP1, SYNDIG1, SYPL1, SYT11, SYTL2, TACC3, TAF13, TAF4, TAX1BP1, TBC1D2, TBC1D23, TBC1D31, TBCE, TBX2, TCEA1, TCEAL3, TCERG1, TCF25, TCF3, TCIM, TCP1, TCTN3, TDO2, TEDC2, TENT5A, TESK1, TEX30, TFDP1, TFRC, TGFA, TGFBI, THAP10, THBS2, THOC3, TIMM10, TIMP3, TIPIN, TIPRL, TK1, TLK1, TLN1, TM9SF4, TMED10, TMED5, TMEFF2, TMEM109, TMEM115, TMEM150A, TMEM154, TMEM184C, TMEM201, TMEM209, TMEM255A, TMEM259, TMEM41A, TMEM45A, TMEM64, TMEM71, TMEM97, TMEM9B, TMSB15A, TMTC1, TMUB1, TNFAIP1, TNFRSF10B, TNFRSF9, TNPO1, TNPO3, TNRC6A, TNRC6B, TOLLIP, TOM1, TOM1L2, TOP1MT, TOP2A, TOPBP1, TOR4A, TP53BP1, TP53INP1, TP53RK, TPCN2, TPM1, TPM3, TPMT, TPX2, TRADD, TRAF2, TRAF3IP2, TRAPPC14, TRIM23, TRIM37, TRIM44, TRIM5, TRIM56, TRIM8, TRIP13, TRMT61A, TROAP, TSC22D1, TSC22D2, TSEN54, TSNAX, TSPAN10, TSPAN17, TSPAN3, TSPAN31, TSPAN4, TSPO, TTC8, TTF2, TTI1, TTK, TUBB, TUBB6, TUBG1, TUBG2, TUT7, TXNDC5, TXNIP, TXNRD1, TYMS, UAP1, UBA3, UBA52, UBA6, UBA7, UBAP2L, UBC, UBE2C, UBE2E1, UBE2E3, UBE2H, UBE2L6, UBE2T, UBL7, UBQLN1, UBR7, UFM1, UHRF1, ULK1, UPF3A, UROS, USP1, USP13, USP14, USP33, UST, VAMP5, VAT1, VGF, VOPP1, VPS18, VPS36, VPS41, VRK1, VRK3, WASF2, WBP11, WBP1L, WDR1, WDR18, WDR45, WDR45B, WDR47, WDR5, WDR62, WDR82, WFDC3, WLS, WNT7B, XPO1, XPOT, XPR1, XRCC3, YBEY, YEATS4, YIF1A, YIPF1, YIPF3, YME1L1, ZBTB38, ZBTB42, ZBTB45, ZCCHC14, ZCCHC17, ZDHHC14, ZDHHC9, ZFAND6, ZFP36, ZFYVE26, ZIC2, ZMAT3, ZMIZ1, ZNF286A, ZNF358, ZNF384, ZNF428, ZNFX1, ZNHIT1, ZP1, ZWILCH, ZWINT

Column: Supplementary_Data3.xlsx-Sheet_1_-_node_table_pathway_p-Unnamed_1
Caption: the -kMAD score of each cell line was calculated and sorted using scatter plots (**Fig. S1**)
Genes (141): ABL1, ACTA2, ACTB, ADCY3, AKT1, ALDOA, ALDOC, ARHGDIA, ASF1B, ATP1A1, ATP1B3, ATP2A2, AURKA, BID, BIRC2, BIRC3, BIRC5, BMI1, BRCA1, BUB1B, CAD, CAPN1, CAV1, CCNA2, CCNB1, CCNB2, CCND1, CDC20, CDC25C, CDC42, CDCA5, CDK1, CDK2, CRK, CSE1L, CTNNB1, DDIT4, DIABLO, DNMT1, E2F2, ECT2, EGR1, EIF2AK2, EPOR, EZH2, EZR, FGF2, FHL2, FLOT2, FN1, FOXM1, FYN, G6PD, GFPT2, GNA11, GNA13, GNAQ, GRB2, GTSE1, H2AX, HERPUD1, HMOX1, HNRNPK, IRF1, ITGB1, ITPR3, JAK1, KAT2B, KHDRBS1, KIF23, KMT2E, LEF1, LMAN1, LYN, MAP2K3, MAP3K7, MAP4K2, MAPK3, MBTPS1, MCM2, MCM5, MEF2D, MYC, MYL9, NSF, PAK2, PDIA6, PGD, PGM1, PICALM, PIK3R2, PLK1, PPP1CB, PPP1R12C, PPP1R3C, PRKAR1A, PRKAR2A, PRKCD, PSMC4, PXN, RAC2, RAD21, RAD23A, RAF1, RASSF1, RBBP4, RPS6KA3, RPS6KB2, RRAS, S1PR3, SEC24D, SEC61B, SH2B3, SH3PXD2A, SLC2A1, SMAD3, SMAD7, SNAP25, SPHK1, SRF, SSR2, STAG2, STAT3, STMN1, STX1A, STX8, SUZ12, TLK1, TLN1, TNFRSF10B, TOPBP1, TPM1, TRADD, TRAF2, TUBB6, TXNDC5, UBC, UBE2E1, UBQLN1, WDR5, XPO1
